Paper: PMC6594628
Gene lists read by software from the paper's tables and supplementary files (Rummagene). Names were converted to human gene symbols, whatever the organism studied; row order is not kept.

Column: pbio.3000297.s017.xlsx-Sheet1-gene_name; pbio.3000297.s024.xlsx-Figs_5A-Unnamed_1; pbio.3000297.s024.xlsx-Fig_5B-Unnamed_1
Caption: in the pooled replicates (n = 5) of untreated NSUN2-overexpressing cells (approximately 7,400 sites) (**S10 Data**)  RNA BS sequencing data of unstressed and stressed NSUN2−/− cells infected with the empty vector control, the wild-type NSUN2, or the enzymatic dead construct K190M.BS, bisulfite.(XLSX)  Click here for additional data file
Genes (682): WASF2, AGBL5, CRIM1, C19orf53, GPX1, GLUD1, CEBPB, MYL9, ARHGDIA, NRP1, ETS1, FKBP9, FLII, CXCL12, COL6A1, NT5DC2, VEPH1, RPL27A, FBXL7, TUBB4B, NDUFB2, RPL8, EGLN2, TGFBI, EIF4G1, CNN1, THBS1, SDC3, VPS51, NSUN2, TBC1D9B, SSR4, ATP2B4, TIMP2, RPL28, RNF181, CTR9, MATR3, TDRD9, PACS2, TMEM107, EHD2, SNTA1, DDX4, RPL18, CTNNA1, SLC25A5, RPL36, GRN, SSRP1, ELOB, ILK, GANAB, MAP3K13, DHRS3, ITGB5, FSTL1, CTSB, MVP, ITM2C, TGOLN2, COMT, COL8A1, CCT5, XPO6, RPLP2, PRUNE2, PDLIM4, SEL1L3, CDIPT, FILIP1, C12orf57, CALM1, NECTIN2, STARD7, TALDO1, FCGR2A, CITED2, NFE2L1, LRP10, ACTB, PLXNA1, TRAPPC2L, PTTG1IP, LTA4H, TWIST2, METRN, PDLIM2, ID1, TBCD, TYMP, PSMA7, ALDH18A1, NFIX, KXD1, TMSB10, PXDN, LMNB2, APP, BLTP2, BGN, INSIG1, NDUFA2, FLNC, PDGFRB, DAB2, HAUS6, NACC1, GPR162, SYN2, SLC25A43, CYSTM1, KCTD20, COX8A, COX5B, SH3BGRL3, BRF1, GNAS, ATP5F1B, NNMT, TXNRD1, GUK1, CLIC1, EIF3G, S100A4, CKAP4, MORF4L2, CEMIP, SRM, SYDE1, TRABD2A, CSRP1, GNL1, PINK1, AP2S1, SLC35B1, COLQ, COL3A1, IRS2, CSNK1A1, MAN1B1, LGALS1, GREM1, MFGE8, RPN2, RPL21, ODC1, APLP2, TAF10, ATOX1, DYNC2I2, SERPINE1, MESD, SPARC, EDF1, POLD4, HEG1, FBXW5, COX6B1, PRKDC, ITGA5, PTOV1, PPP1R12C, ERGIC3, AP1G1, CAVIN1, GRHPR, LAMC1, ANXA6, H3C10, JOSD2, THY1, CDC42BPB, UBAP2L, SH3BGR, RPS2, EIF4A1, MYO1C, P3H3, MGAT2, EPN1, FBLN2, AHCY, SLC25A3, GRINA, DUT, SPG21, LASP1, FKBP10, LBHD1, CD248, AP2M1, EMILIN1, NEDD8, CST3, QSOX1, PRDX5, PLTP, IGFBP4, SBF1, CDC37, PHB2, CDC34, IGFBP6, TAF1D, SYNC, HSPG2, SDC1, P4HB, RPS14, RPL11, HDGF, MICAL2, P3H1, PFKL, ARLN, PRCC, CAPG, TRIP6, ISLR, PSMD2, CEBPD, RHOA, MXRA7, GPC1, CCDC71L, RNPEP, PRRC2A, CAPN1, GSTK1, FBLIM1, SUN2, MGAT1, PPP1R18, MIF, VAC14, EFEMP1, VIM, BCL7C, SNRNP70, CCND1, SQSTM1, FTL, PCSK7, GAS6, MLF2, AIMP2, RPL10A, DSE, ACAN, MXD4, JTB, TPM2, RABAC1, MTCH1, NDUFB10, IK, POSTN, P3H4, OXTR, RAB1B, PDIA4, CD99L2, MARVELD1, RCN3, SDF4, CDC42EP5, JCAD, DBN1, RPL3, RALY, EDA, PLOD2, CALR, TKT, NOP16, TMED3, MCRIP1, PLAUR, ILF3, H3C12, COPZ1, C1orf198, ID3, CSKMT, NDUFS6, AHNAK, COL1A1, COPG1, COMMD6, HIF1AN, MACROD1, PALM2AKAP2, SETD4, EIF4A2, LRP1, ATP2A2, SLC47A1, CALU, AMOTL2, MRPL23, IGFBP7, AP1M1, ITGA11, SOD1, COL12A1, PFN1, WDR1, COL4A2, CD81, FAU, WARS1, VAT1, CBR1, TNIP1, HK1, CNBP, DACT1, RIC8A, VDAC1, LAMB2, C1RL, S100A6, ERF, SAMD4B, CDV3, DDX39B, HTRA1, ITGBL1, P4HA2, COL6A2, RPL13A, TRABD, SLC9D1, FSIP1, PTCD3, ELF2, CCN1, SPTAN1, NCK2, SHC1, CAVIN3, PPP1R9B, PPIA, FNDC3B, SIGIRR, CLPTM1, CLIP2, RPS3, FRMD6, SBNO2, COL5A2, TSPO, DUSP1, RPSA, COL4A1, SLC25A1, ENO3, EIF4G2, SHF, H6PD, RPL7A, ICMT, SNX22, GLS, PDAP1, SERPINE2, TAPBP, DIPK1A, COL5A1, ACTN1, AKT1, IARS1, PVR, PPP1R14B, TCF25, CDKN1A, ERVK3-1, TWNK, TXNDC5, GPX4, TPI1, SCO2, CNN2, PDCD6, RAD9A, CLPTM1L, METRNL, LOXL2, XBP1, SHMT2, GAPDH, MT-ND5, HMOX1, FMN2, ENO1, GLUL, PTX3, MRC2, HNRNPM, ITM2B, SULF1, RTN4, SIL1, TTYH3, CNOT12, PLPP3, CCT6A, PYGO2, WDR74, PSAP, MOB3A, FN1, MPZL1, MMP14, GSN, IFRD2, EIF3B, GNB2, PABPC1, GNAI2, ATP5F1A, TNC, ACTR2, NDUFAF3, FPGS, RAN, ECPAS, ATG16L1, ABHD12, RPS6KA4, DPP9, PFKP, CLTB, SCAND3, PXDC1, RACK1, KIAA0753, NEDD8-MDP1, SELENOO, PLOD3, PCOLCE, NFIC, STRAP, CCDC80, SEC61A1, RCC1, SON, SHLD2, SRSF9, H1-4, TMEM9, PCDH11Y, APBB1, MARCKS, MMP2, IRF2BP2, COLGALT1, FASN, CTSA, CHD3, NONO, TNS1, TMED9, SOD2, HNRNPUL1, CCT3, PSMB4, TMED1, PLIN3, FXR2, BBS9, FRMD5, ERCC1, NECAP2, TSPAN4, POLDIP2, TAGLN, CCDC85B, H2AJ, SERPINH1, SPTBN1, TUBB6, CHPF, TRAPPC5, NSMAF, CD63, KIF1C, TIMP3, ARF1, TRIB3, SPATA21, RNH1, NDUFAF8, PDLIM7, HSP90AB1, UBC, GPI, SAE1, TMSB4X, RPS21, TRAM2, DYNC1H1, TNFRSF1A, ACTN4, YBX1, SCAMP4, ZYX, GREB1, EN1, CHCHD3, SLC35F2, CLTA, POLR2L, UBXN11, U2AF2, ITGB1, PHLDA3, CERCAM, NDUFA13, ATP1A1, PPP2CB, HLA-A, YIPF3, CLEC11A, SYN3, OS9, FARP1, TADA3, CALM3, LMNA, SLC1A5, ALDOA, PPIB, C1R, MYL6, ATP6V0E1, COL6A3, PDHB, LOX, SPHK1, PTMS, LOXL1, FSCN1, ANAPC11, RCN1, MAGED2, BASP1, PTPN1, RPL5, DDIT4, PSAT1, MAGED1, FKBP8, GADD45GIP1, MBD3, BET1L, RPL12, EEF2, HIC1, PLXNB2, USP22, CRISPLD2, MYH9, PGM1, RPN1, EHD4, FLNA, BSG, AXL, SRPK2, COXFA4, TRA2B, LDHA, POLR1C, VCP, MPDU1, ANXA5, TLN1, PSMC3, STUB1, NIBAN2, PPP1R12B, SLC3A2, SHISA5, RPS19BP1, MSN, SNX5, OLFML3, TNFRSF11B, CYB5R3, TPM4, SPATA20, JAK1, PSMD4, MXRA8, ADAR, COPA, HNRNPAB, RBX1, TRAF7, ADM, WDR43, KHDC4, RAB34, NF2, HDLBP, JDP2, ARL10, URB1, PFDN1, SCARF2, IMP3, NDUFB8, TPT1, MNMIP1, PGK1, COL1A2, NUMA1, BLVRB, HLA-B, SURF4, EEF1G, CTHRC1, EVA1B, BCAR1, PLEC, PARP16, FBN1, CREB3L1, NDUFS8, DVL3, FIS1, RFLNB, DALRD3, FASTKD4, TPM1, SCYL1, RUNX1, MRPL43, TRRAP, MEF2D, IGFBP3, SLC44A2, PKM, ADI1, TPX2, DCTN1, CAV3, EDARADD, ABCF2, RHOC, MPRIP, CTNNB1, EFHC1, FLNB, OVOL2, ARPC1B, CLDN11, CTNND1, TUBA1C, MYO1H, PDXK, PRNP, TUBB, YWHAE, MGAT4B, PARP10, CCNY, RPS19, MAP2K2, CHLSN, RPL13, KANSL2, MBD2, HECW2, ACTG1, NDST1, KCTD10, SZRD1, FTSJ1, H4C5

Column: pbio.3000297.s024.xlsx-Figs_1C-E-Figure_1D
Caption: the TCA cycle (K). The underlying data for this figure can be found in **S1**  Underlying data for Figs 1C–1E, 1I–1K, 2B–2D, 2D–2N, 3C–3E, 3K–3M, 4E, 4F, 4H, 4J, 5A–5E, 5G–5P, 6D and 6G–6I and S1E, S1F, S1I–S1N, S2B, S2D, S2I–S2L, S2N, S3C, S3F–S3H, S4B, S4E, S4F, S4H, S4I, S5A, S5D, S5E, S6A–S6D, S6F–S6H, S7A–S7C and S7E Figs.(XLSX)  Click here for additional data file
Genes (450): FOXD4, CLK4, RAB11FIP5, H2BC14, PCDH7, IGSF11, MYO18A, HDAC6, PHF20, DARS2, CDK16, EXOSC8, H2AC20, FLVCR2, COMMD2, S100A8, H2AC21, RPS6KA5, PNMA1, PTP4A2, RAB43, TLE2, RHBDL3, DHRS7B, ALDH16A1, COG8, CMAS, FOXK1, GPR4, SGSH, KLK7, GPNMB, CDK10, NKPD1, VAMP4, AP4M1, MYO5A, HVCN1, SLURP1, KHSRP, VKORC1, FZR1, ASPRV1, CTSA, NUS1, ABCE1, SETD1B, PCP2, FOXO6, UHRF2, ARMCX3, NOSIP, PRKCB, WNT5A, DAPK2, ZBTB7A, OGDH, ADGRG3, YIF1A, SLC5A8, MRPL36, IFITM1, SNX21, MFN1, MICAL1, SPAG7, SLC22A6, HIF1A, PIK3R6, RABGGTB, P2RY14, ZCCHC3, UBE2J1, PSMC5, MAPK8IP3, ZCCHC14, FOSL2, MED10, MOCOS, RNF216, ADD2, MYLK, SNX1, SDC2, RHOV, CALU, CIITA, SERPINA12, MAG, GNAQ, RBM12, CACNB3, TXNDC9, RRM1, ODAD1, PODN, KCNQ2, EMILIN2, ABCB7, SCAMP3, ACSL4, ARHGEF1, BLOC1S4, LRP5, FHL1, ARAP2, BCL10, PFN1, SH3KBP1, NAP1L4, PRELP, HMX1, RNF25, SH2B2, PELI1, LHFPL3, SNX8, CUTA, GOLGA7, TMEM86B, OSBP2, PGLYRP4, LCE1D, CPNE8, NBR1, RSBN1L, SLC5A5, LENG9, KHK, THOC2, GLS2, MEGF9, TOX, TAPT1, LYZ, SLC38A6, PRNP, EVL, NME4, GALT, KIF1C, RWDD3, PSME1, CTNNBIP1, RTKN, VEGFB, FECH, SVIL, FBXO7, SLC30A3, TYRP1, KIT, STAG1, SERPINH1, SLC32A1, CWC25, GUK1, CAVIN3, IL20RB, TRIM3, NDUFB8, ZBTB7C, UFSP1, DOK3, ATP5MC2, CDYL, ARL4C, ING2, PPP6R3, FAAH, SYT4, LPXN, CAMK2B, HDGF, ZDHHC14, PABPC1, SLC17A6, GNG12, PIH1D1, SMOX, KCNK2, PDLIM5, LY6G5B, SLA, BBX, ZC3H12D, GPX3, NRGN, CXCR6, RAB4B, TLCD4, NFIX, LMF2, BSND, EPB41, PPP1R16B, TMEM134, RAB4A, OVOL1, KCNA6, VMP1, SLC8A1, BCL2, PROS1, PTGDS, PLEKHA6, HNRNPAB, SLC35B2, CARD14, SLC27A2, SNN, CCDC80, BACE2, JAKMIP1, DNAI7, STRN, LYNX1, DAB1, RPL31, HEBP2, PGM2, RBP2, LMO2, ECSIT, SCFD1, TSSK6, EMILIN1, RBM47, GRK2, SEMA4G, GNGT2, GJA5, ST3GAL6, TMEM102, PCDHGC5, CPA4, NCAPH, ST6GALNAC2, ANKRD33, ATP6V1C1, CNR2, RPRD2, DAZAP1, RRP9, SULT4A1, IPMK, COQ8B, NFE2L3, MED13, DMAC2L, CD247, NECTIN1, WSCD1, TOR1AIP2, AP2A1, TRIM34, TPST2, NR1I4, RBM8A, PDZK1IP1, KIF1B, TGFBRAP1, ATG9B, ZFTRAF1, KDM3A, UBXN1, DAP3, TRIM33, KIF15, LSS, GSTP1, VASN, RGS11, RASL10A, CASP4, HRNR, FSTL4, CXCL1, IGBP1, SKAP1, SLC4A8, GLRX5, PCDHGB2, ANO9, IL10RA, OCLN, PGF, OVCA2, PKIB, AKAP9, CCNC, CCDC82, CNTN1, WFDC5, STX8, CADM1, PTK2B, SLCO4A1, GGCX, BARD1, TIMM17A, ALOXE3, STAT3, TUBA4A, NR4A3, PIGH, PMVK, PLCB2, PITRM1, AFG1L, RNASEH2C, SMCHD1, FBXO21, LYPD6B, WDR82, ADGRG1, ANXA6, IL18R1, MED8, FDXR, POLR2E, ARHGEF2, CLEC4F, OSMR, TRADD, SNX20, VPS39, TMEM120B, ST3GAL5, TEX264, ACER1, ALKBH6, TMEM70, TDRD3, ECD, SYTL3, ENPP2, PCDH1, NDUFS4, DHDDS, RHOQ, BTG2, MED11, TSPO, TMSB10, TUT7, SLC11A2, FADS1, EMD, PRMT6, ANGPTL4, RAMP1, BMPR2, ANXA9, ALKBH5, CDH3, COPS7A, CRYAB, FMR1, ZNF18, RHOF, ASPNAT, ITK, SI, MTPN, B4GALNT4, ZXDC, SUFU, SNURF, MID2, CLDN3, EDNRB, DIP2B, LIG1, LAT, PRPF8, SDF2, CASP9, GRM8, EPS8L1, KCNAB2, PSMD1, POLR1H, RPL35, DDIT3, NECTIN2, EFCAB6, CLEC6A, CKB, SULT2B1, COL25A1, SORT1, PSMD2, ACADS, COMT, GHDC, HSD17B11, VCPIP1, GJC2, SCN5A, TCF12, HELB, H4C9, FBN1, SNX9, ATPAF2, SMPD4, PTDSS2, C1S, FAM171A2, DHX30, RAB22A, KLHL25, SIT1, SYNGR1, TRAPPC1, IK, ZMYND11, ATF4, C4A, ANAPC13, CLEC7A, NEK1, RNF183, SKOR1, UBE2H, NUP210, CLDN10, CD74, ZMYND15, DAAM1, S1PR2, KCTD4, PORCN, CHFR, DSCAML1, P2RX2, AEN, AMDHD2, HACL2, ITGA11, FANCE, AGPS, ATF5, GTF2E2, SEH1L, GPR141, MAPK6, ADAM23, RXRB

Column: pbio.3000297.s024.xlsx-Fig_5C-Unnamed_7
Genes (65): NECTIN2, FLNA, CRIM1, NEDD8, MXRA8, COL1A2, USP22, QSOX1, CD248, GAS6, GREB1, ACTG1, SPATA20, TWIST2, LAMB2, CKAP4, FCGR2A, ATOX1, FKBP9, TAPBP, NEDD8-MDP1, ITGB5, SPARC, CEBPB, COLGALT1, CCT5, P4HB, RCC1, MAP2K2, LRP10, SHC1, RPL18, HSPG2, C1orf198, RPS19, PRUNE2, SNTA1, CDV3, SCAND3, EMILIN1, FKBP10, BCL7C, TGFBI, COL6A2, RAB34, COL4A2, CEBPD, CTNNA1, SLC25A5, CNOT12, CSNK1A1, TSPO, PYGO2, C12orf57, GNAS, IGFBP3, IARS1, CAVIN1, GPC1, SHF, DPP9, COL5A1, HTRA1, VAC14, MRC2

Column: pbio.3000297.s024.xlsx-Fig_S1E_F-Figure_S1E
Genes (9): TCOF1, CYP11A1, EDNRB, NOLC1, VTI1B, CYP2E1, GABARAPL2, HDAC6, FDXR

Column: pbio.3000297.s024.xlsx-Fig_S7E-Figure_S7E
Genes (66): RPL12, RPL29, RPS2, SKIC2, RPL35, RPL24, RPS11, RPSA, RPL38, PPP2R1A, RPL9, RPLP2, RPL10A, RPS13, GSPT1, RPL19, MAGOH, RPS27, NCBP2, RPL4, CASC3, UPF1, RBM8A, RPL34, RPS14, RPS27A, RPL30, RPS17, RPL5, RPLP1, RPL21, RPS19, RPS29, PPP2R2A, RPS15, RPS25, RPL23A, RPL37, RPS18, RPS21, RPLP0, RPS3, RPS12, RPL18A, RPL36, RPS6, RPL31, RPS8, EIF4G1, EIF4A3, EIF3E, RPS7, RPS24, RPS4X, RPL37A, RPS23, RPL41, MAGOHB, RPL10, RPL27A, RPL39, RPS26, RPS3A, RPS28, RPL28, RPL7A
